Gene lists read by software from the paper's tables and supplementary files (Rummagene). Names were converted to human gene symbols, whatever the organism studied; row order is not kept.

Genes (409): ARIH2, UQCRFS1, MRPS2, LARP1, ZC3H14, FASTKD2, RBMXL1, TADA2A, MRPL16, MRPL3, LARP4, UTP14A, XRCC6, SAP18, CUL4A, RPL26L1, KRR1, HUWE1, YBX1, NCBP3, GNL2, PRPF31, MTERF3, PPIG, FAM3C, MRPL45, HNRNPU, PIH1D1, SRSF1, MRPS5, HEATR1, CIC, MRPL28, EIF4G1, MRPL48, MYC, PCDHB14, ZC3H11A, COPS5, DDRGK1, CUL7, UFL1, MRPL19, SRSF11, MRPS18C, PTPN6, THAP12, SUPV3L1, VCP, TRA2A, CASC3, PCBP3, MRPL52, KRI1, MRPL57, RPP25, PABPC4L, HNRNPA1, DHX15, MRPL47, RBMS1, RRP12, APP, RPL17, XAB2, RPL7A, KRAS, CPSF4, MOV10, MCM2, RALY, NOA1, CLK3, PPIE, MRPL55, NAA40, DHX36, TIA1, MRPS35, SFPQ, DHX9, MRM3, CHMP4B, DKC1, ZC3H18, ATG3, MRPL39, NKRF, ECT2, MRPL35, STYX, CUL4B, PPP1CC, KIF23, NHLRC2, DDX18, REST, EIF4B, MRPL38, CUL1, SRPK1, BIRC3, PRP4K, MRPS22, RBM19, PRKN, SMU1, ESS2, PRKRA, HNRNPR, PUM3, MRPL51, NR2C2, SRSF3, PNN, MRPS30, ZNF454, TRUB2, MRPL2, SRSF12, MKRN1, GLYR1, SF3A2, LOC102724594, WWOX, ZNF746, MRPL18, SRSF7, SRSF4, IGF2BP2, RIOK1, WWP2, MALSU1, SLC3A2, EED, SRRM1, ILF2, ZNF22, POP1, ZFR, CTCF, OBSL1, RNF123, ZCCHC9, LARP7, GCN1, CD81, TNIP2, ZNF574, BUD31, CCDC9, PUSL1, CUL3, PAN2, METTL14, ILF3, KHDRBS1, SF3B4, HNRNPK, GADD45GIP1, S100A9, DDX21, FTSJ3, SFXN2, PCBP1, MRPL21, RBM3, FUBP1, NDN, MCAT, MRPL10, MRPL27, TIMM17A, DUX4, SLFN11, SRSF10, MRPL15, U2AF2, PRC1, PABPC1, SYNCRIP, YARS2, KATNA1, PHAX, RBMS2, MRPL17, CHD1, LARP1B, STAU2, RC3H2, MRPL32, G3BP1, CEP250, ITFG1, SND1, U2AF1, ESR1, MRPL49, RPS13, TRIM25, UPF1, ATP6V0A1, RPS3A, PHB1, LNX1, MRPS26, PURA, USP39, SNAI1, MRPS9, SRSF2, RPL9, RBM39, YTHDC1, CUL5, POU5F1, INS, MRPS10, RC3H1, ZC3HAV1, RNF2, MRPL40, DDX28, MRPL9, RBM22, CCNF, EWSR1, YBX3, TNF, CHD4, TRA2B, NGRN, SF3B2, ZCCHC3, PRPF8, MRPS25, ZNF777, EIF3B, MRPL50, FBXO38, DDX47, HNRNPM, PLEKHA4, BRD4, SREK1, ATP6V1E1, EFTUD2, AURKB, CIRBP, CDC40, PRPF38A, KCMF1, MRPL58, NLE1, MRPL20, EXOSC6, ICAM1, RBM7, FN1, MRPS18B, VASN, SRSF5, AQR, THRAP3, CUL2, SRPK2, MRPL24, RBBP6, MEPCE, RBM28, METTL17, RNPS1, CLK2, SRPK3, RECQL4, MRPL41, MRPS18A, GSK3A, IGSF8, HNRNPL, MRPS31, SMN1, SUZ12, CAND1, NUCLEOLIN, MRPL1, EIF4E, RPUSD3, SRSF8, VRK1, GRSF1, RRS1, IK, SNRNP70, YWHAG, MRPS23, SRRM2, COPE, MRPS33, SRSF9, HNRNPA0, NIP7, SIRT7, MATR3, HDGF, TAP1, PRDM15, MRPS34, MRPS28, CHD3, STAU1, H4C1, EZH2, MAGOH, SF3B1, RPS15, TMEM177, WDR76, ZNF326, RPUSD4, HNRNPDL, SRSF6, ZCRB1, NFIA, PPHLN1, PTCD3, CNNM3, MRPS21, MAGOHB, MTMR2, EIF4A3, RBM45, MRPS15, SPG7, ELAVL2, BRIX1, SCAF1, SEC23B, ELAVL1, CRBN, MRPL4, KIF20A, YWHAQ, SCAF11, UBE2A, EGFR, SDCBP, MKRN2, PTCD1, TMEM14B, ISG15, NOP2, MRPS24, TRMT112, RO60, FAM120A, BAG1, FYTTD1, CLK1, PRR3, AIRE, EIF3G, FGF11, UTP23, HNRNPC, USP14, RNF31, YWHAB, DAP3, CDK13, SNW1, CRNKL1, HMGB1, MRPS7, MKI67, ANLN, KIF14, IL7R, DDX17, CYLD, BTF3, MRPL13, TRIM37, RSL1D1, CIT, RPP25L, LMNA, DHX30, MRPL11, PGRMC1, WDR75, COPA, SF3A3, CCDC12, FUS, ZNF771, TMEM126A, NFX1, RBMX, MRPL30, HNRNPA2B1, TOMM7, MRPL42, WDR43, PLEKHA2, DYRK1A, MRPS27, MRPS11, EIF4H
Column: 41467_2023_38797_MOESM7_ESM.xlsx-4d_BioGRID_RBP-BIOGRID_SRSF3
Caption: proteins were identified, many of which were unknown to complex with LIS1 (Supplementary Data **4a**)  Supplementary Data 4

Genes (525): SYT8, THUMPD1, BAD, GCFC2, RCC1L, RPS27L, CAPZB, MED13L, PPP1CA, YTHDF3, APP, MORF4L1, CCDC8, CAPN1, TRIM55, DNAJC8, RAD21, BMP4, PRRC2C, PSPC1, ZBTB2, ECT2, FKBP3, SRSF1, SFPQ, IARS1, MRPS24, ARHGAP32, CHMP4C, ESR1, APTX, PINK1, METTL15, CD81, UVSSA, H2BC3, AGO1, IPO8, RIOK1, GSPT1, HNRNPA3, PSMD2, TUFM, EBNA1BP2, AAR2, NDUFB5, ARIH2, MKRN2, CIC, GRSF1, NEDD8, MAP3K4, ZC3H7A, PTMA, ANLN, TARDBP, CMTR1, YTHDF2, FMR1, BYSL, SYT7, DNAJA4, U2AF1, FAM120A, CEP55, TIMM50, STT3B, STOML2, INSR, MTERF3, RECQL, SMURF1, IKBIP, ANGEL2, R3HDM1, BLMH, SORT1, RNF2, MYPOP, MTOR, ZFP36L2, NTRK1, GRAMD4, DOT1L, MRPL30, FNDC3A, NHS, PER2, YAP1, PRPF40A, TSNAX, DDX54, UBE2A, METTL17, HNRNPU, TRIOBP, FBXW11, ICAM1, NKAP, PRC1, HNRNPH1, PSMD7, STAU2, RC3H1, DHX36, HMGA2, HDAC2, RPA3, SIRT6, NCBP2, HDLBP, DDX3X, PLXNA3, ACAD9, PPIL1, APOBEC3D, SND1, LARP4B, ZC3H18, NOP10, ILF2, IGF2BP2, FBH1, TRMT112, YBX1, EWSR1, VIRMA, XRN2, PRRC2A, PRRC2B, MECOM, RPL24, TUT7, CUL7, DDX42, CTNNB1, TBC1D10B, MEPCE, KHDRBS1, FZR1, SS18, RACK1, UBQLN1, VRK1, CENPV, HEXA, MTIF3, ELMO3, TLN1, SECISBP2, DYNC1H1, MAB21L2, NOP2, CPEB1, SLC25A20, FUS, MCM5, PLP2, USP32, VCAM1, USP14, HNRNPA1, PUM1, CUL3, SQSTM1, EFTUD2, PHB1, YTHDC2, APBB2, ALG13, CPEB4, PLCB3, PTGR2, SRSF3, NHLRC2, SYT2, GAA, TNF, UBL4A, ITGA4, LARP1B, MRPS34, TOP3B, LARP7, BIN3, SIRT7, SF3B3, DCUN1D1, METAP2, H2AC4, ZNF746, ZC3H8, RPL23A, SYT1, SMG7, CHD3, RPN1, H2AX, MYC, UFL1, MAP1S, TARBP1, CUL4B, NSMCE2, RBM45, CUL1, CPSF6, FUBP3, KLF16, SUMO2, ATXN2, SYT3, RACGAP1, CAND1, CYLD, BAG1, RB1CC1, CAPRIN1, TOP1, STAU1, LEMD2, MAEL, ELAVL4, REST, AIFM1, STK24, PRKN, CSDE1, NFX1, TLN2, MRPL50, FBXW7, PHC2, PUF60, NUDCD2, CDK2, COPS5, SNAI1, HNRNPA2B1, DLAT, PKD1L2, TP53, PABPC1, PTCD3, WDR77, UPF1, MRPL33, A1CF, SETD1B, TRIM37, NELFB, TXNL4A, SNRPA1, RUNX1, MOV10, MRPS26, SYNCRIP, ZRANB2, DHX9, DDX17, SLC25A25, DUSP14, PABPC4, QKI, PCDH7, MCM2, TNIP2, LGALS9, SNRPF, HMGA1, TDRD3, GNA13, ZBTB14, AGR2, NR2C2, XRN1, PRKRA, TRIM25, COPS6, SSRP1, G3BP2, RBM39, RPL26L1, LSM4, ELAVL2, HEXIM1, KCTD10, BRD4, MACF1, IQGAP1, NDN, RECQL4, ICE2, PPIE, OGT, TP63, CHMP4B, NR4A1, KRAS, SNAP23, LGALS3BP, MYL12A, GRB2, DDX20, GAR1, AURKB, DDX27, RBM28, NDUFV2, ZNF169, RBM10, CELF1, PPIL3, TUBB3, HMGXB4, LETM1, CUL2, SNRPA, CEBPZ, MRPS28, CRY1, HNRNPC, IGSF8, PTPN11, CIT, GRIA1, RBM42, HNRNPD, MRPL58, KNOP1, CLNS1A, WDR76, EED, PRMT8, H4C1, APOBEC1, PLCG1, CHD4, OTUD4, ECHS1, RTRAF, INTS7, UBE3A, LUC7L2, CDK9, GOLGA3, METTL14, RPS21, RALY, ELAVL1, SMN1, PURG, RBMS2, TRIM63, UBE2L6, COX5A, HNRNPAB, RPUSD4, CUL5, CCDC137, DHX15, PTTG1, METTL3, KIF20A, HNRNPUL1, CHEK2, PAIP2, UFSP2, IPO4, SNRPC, HNRNPK, GPC1, WWP2, SNRNP70, FN1, NAT10, GTF2IRD1, DUSP11, UTP3, CIP2A, SRRM2, HNRNPR, PRPF8, ZNF598, DUX4, UBE2S, MAPT, IFI16, EIF4H, HABP4, OASL, RBM14, KHDRBS2, MRRF, BRD7, USP13, PAIP1, DDRGK1, BRCA1, MATR3, UACA, MKRN1, HNRNPL, HDAC4, DDX21, RPS20, EIF2B1, TOR1AIP1, OBSL1, DKC1, KIF23, UBE2M, MDH2, GAPDHS, MTRES1, FBL, PML, GEMIN4, ABCA7, G3BP1, IGF2BP3, SYT4, ANKRD11, RPS3, U2AF2, PDCL, RPSA, METTL13, DAZL, RBMXL1, PNPLA8, FBXO6, DHX57, DAP3, SBF2, RET, HNRNPUL2, FAM120C, DDX5, CD274, ILF3, SPRTN, MKI67, TCIRG1, SNW1, C2CD5, LSM14A, SORBS3, PCBP1, DDX6, HNRNPM, KIF14, TXN, KIF21B, YTHDF1, SDC2, EIF4ENIF1, BIRC3, ZEB1, IL7R, FAF1, ITFG1, KHDRBS3, PRMT1, DICER1, YBX2, CNBP, MYH1, RC3H2, HBA1, FBP1, BLTP3A, TMEM177, LARP4, BTF3, UBC, HNRNPA0, PI4KA, FANCD2, GRIA4, RPS27A, CCDC59, DUSP1, MTA1, NEK4, DISC1, TAF15, USP1, PLEKHA4, TFCP2, DDX24, SYT9, HRAS, WDR91, MALSU1, ZC3HAV1, FAM20C, SF3A1, TNFRSF1A, ANKRD28, RRP15, RPA2, NUPR1, RPL10, RBMS1, IGF2BP1, RPA1, SERBP1, ZNF286A, WDR5, YPEL5, TRIP4, SCO1, MORF4L2, SF3A2, SNU13, SNRPB, HBP1, CSF2, PRR3, LUC7L, PIH1D1, LTV1, HNRNPH2, CTTN
Column: 41467_2023_38797_MOESM7_ESM.xlsx-4d_BioGRID_RBP-BIOGRID_SYNCRIP
Caption: proteins were identified, many of which were unknown to complex with LIS1 (Supplementary Data **4a**)  Supplementary Data 4

Genes (296): PSME3, SHANK3, VDR, OBSL1, CLK3, HNRNPM, ZC3H14, NTRK1, BCLAF1, ERH, RNF40, RC3H1, HNRNPL, SF3B6, MADD, RBM42, SRSF3, THOC1, AHSA1, SRSF11, ACTC1, TNFRSF13B, RPS19, SMC1A, DIMT1, UFL1, CLEC3B, NUDCD2, BRD4, CSNK2A1, WWOX, SNRPD2, DDX39B, SOCS1, MED4, BRD7, KIF14, CHCHD10, CYLD, SRSF8, H3-3A, SRPK2, CLK2, FOXL2, CPSF6, HDAC4, TRIP6, PLEC, SPDL1, CEP126, SH3GL3, LGR4, PAN2, PHRF1, STAG2, H2AZ1, NKX2-1, CORO2A, SNRPA, PRKCE, ELK4, DDRGK1, PRC1, LUC7L2, KIF23, FOXK2, GLE1, ESR1, RBM14, H3C6, ACIN1, CDK8, SOX2, RNF4, WDR5, ARRB1, PAXIP1, SNIP1, SRSF6, ALKBH3, CHMP4B, SNRPF, FANCD2, APOBEC3D, LMNA, PWWP3B, SNRPB, WWP2, PRPF3, DHX40, MCM5, MAGOH, ASB3, CDC42, GRWD1, MEPCE, BARD1, CTNNB1, USP11, CBX1, MATR3, C1QBP, ECT2, PUF60, MED12, MDC1, RBM33, PCBP1, SNRPB2, HMGB1, FBXW11, CSNK2B, RBMX, DCPS, NCSTN, PLEKHA4, HNRNPC, ADSS2, GAN, EEF1A1, PDZD8, SRPK3, HNRNPCL1, EP300, CAMKV, HDAC11, CDCA5, PRPF6, RIPK1, SPIN1, DHX9, PPHLN1, OGT, UBE2A, BIRC3, DDX21, YWHAG, RC3H2, DHX8, RBM8A, PAGE4, DEK, DDX23, PRMT8, SMC3, COX15, SKA3, ISG15, SMN1, BMI1, RNPS1, NEDD4, DLST, RUNX1T1, LXN, GSK3A, PRP4K, MED1, NEK2, MKRN1, GSPT2, NUDT12, ASB18, RAB5A, H1-1, LUZP4, ABHD12B, NUPR1, FBXW7, FBP1, H4C1, SNRNP70, EIF4A3, CHD4, XPO1, VDAC1, IK, CAV1, DROSHA, LMOD1, KRAS, METTL14, EZH2, TOP1, PNN, HNRNPU, PINK1, ALYREF, SRSF1, NR2C2, MKRN2, PDHA1, ZBTB2, ZC3H18, SUZ12, PSAP, PIN1, RNF31, STAU1, TGFB1, GORAB, APBB1, SF3A1, RBM39, RBM45, SNAI1, THRA, MYC, API5, MATN2, PPP1CC, RBBP6, EWSR1, TP53, IVNS1ABP, SCARB2, TNIP2, TRIM25, CUL7, HMGA1, BTF3, DOK2, SREK1, LYN, XRCC6, SNRPA1, KIF20A, RBM6, SUPT5H, ALB, GTF2H3, MKRN3, FUS, SNRPC, DDX5, TERF2, TES, SART3, METTL3, CHCHD2, ARL6IP1, EFTUD2, COQ2, SFPQ, NSD2, THRAP3, ZFP36L2, PDK4, SF3B2, TASOR2, PLK2, U2AF2, CSNK2A2, PHGDH, LARP7, SMURF1, LLGL2, TRA2A, ARRB2, ANLN, PPIG, MAU2, PSIP1, HEXIM1, SF3A2, NKAPD1, CHD3, NIPBL, CD2BP2, SART1, SRPK1, CIC, SF3B3, APEX1, RNF2, HNF1B, CIT, CAND1, CLK1, DLD, SRSF4, S100A9, SRSF7, PARK7, SF3B1, SSRP1, TRIP4, SAP18, POT1, LMNB1, PARP1, RAD18, TAF15, PDS5A, LUC7L, RHBDD1
Column: 41467_2023_38797_MOESM7_ESM.xlsx-4d_BioGRID_RBP-BIOGRID_THRAP3
Caption: proteins were identified, many of which were unknown to complex with LIS1 (Supplementary Data **4a**)  Supplementary Data 4

Genes (268): PRDX1, FABP3, LDHA, BCOR, LYPLA2, FSCN1, COQ2, FN1, STMN1, AGR2, SF1, DNM1L, USP11, NHLRC2, ENO2, SOAT1, H2AX, NME2, WDR5, STAT4, SCYL2, BRCA1, POLR1G, PDCD6IP, MED20, TKT, HSP90B1, CALU, ZNF598, RIT1, ANP32A, BIRC3, NAA40, PTGES3, ASS1, HSPA9, LDHB, FKBP3, MCM2, NACA, ESD, ABHD14B, PAICS, PLEC, NTRK1, PSIP1, SUMO2, RDX, MSN, VDAC3, UFC1, WDR54, UFM1, KCTD10, PDIA4, RUNX1, YWHAB, CYLD, PPIB, PGK1, RSU1, RBM39, TPM3, AK2, YKT6, NME1-NME2, MYOC, ATXN3, TUBA1B, INTS6, DMWD, AKTIP, GPX4, XRCC6, PRKCSH, TPI1, RECQL4, WDR1, FABP5, TRAPPC8, HPS3, PARK7, TRIM32, AR, ANP32B, SAR1B, AHCYL1, PLS3, BASP1, AKR1B15, TALDO1, MIF, HSPB1, CD274, KRAS, GLRX, CFTR, FH, ATP5IF1, EP300, RPTOR, H2AC4, MED17, MAP3K13, KDM5C, CUL3, NEDD4, VIRMA, CAMK2B, LCMT2, KHNYN, GLO1, EXOSC9, NR2C2, C5orf34, EZR, PIH1D1, H4C1, PCMT1, SOD1, AKR1C2, CDK5RAP2, TBC1D4, PGAM1, VDAC1, UBE2D1, UBE2I, CDC34, ZFP36L2, PIK3C2A, DPP9, SMG8, SOD2, LAP3, VAPA, PIR, ITGB1BP2, FBXO6, CYB5R3, PFN1, HTT, EGFR, COTL1, TAGLN3, PLEKHA4, FGD5, PDCD6, PEBP1, EYA1, LGALS3, FUS, EIF6, MYC, HMGN1, ATG5, NDUFAF3, TP53, CHMP4C, PGM2, ANXA7, MARCKS, SQSTM1, EMC1, AKR1A1, TFCP2, TERF1, NANS, SPR, BRD4, ACP1, YWHAZ, CALR, SRI, MAPK8, SERPINB5, CCNF, ALDH4A1, FABP7, LRRK2, DSTN, HNRNPH1, GLOD4, FIGNL1, PCBP1, ISG15, GSTP1, RBM8A, CALM1, DUT, PITPNB, SLC2A9, SDHA, STIL, IGBP1, TUBA4A, VCP, PRKN, HSPE1, BKGD, DDX39B, RPE, IDH1, TRIM24, EFTUD2, ACAA2, PRKCD, NDN, SREBF2, IFI16, UBE2M, PPME1, GOLGA4, STIP1, U2AF2, DAZAP1, CAPG, AAR2, ENO1, HSD17B10, PMP2, ATG2B, ZNRD2, COX17, UGDH, ALDOA, GREB1, CKB, TIGAR, SPC25, HDAC5, PDIA3, PHOSPHO1, EML4, POTEF, PINK1, NINL, ENO3, AKR1B1, TES, HINT1, DYNC1LI1, FKBP7, WDR19, GPI, YAP1, MOCOS, ITPA, AASDH, GAPDH, LDHAL6B, NOAZFP, CFL1, RPIA, PKM, TBL1X, SLC9A1, RAB10, HSPA4L, NEDD8, ANXA5, P4HB, CDK2, TAGLN2, WDR41, EIF2AK4, POLA2, RNF214, PTMS
Column: 41467_2023_38797_MOESM7_ESM.xlsx-4d_BioGRID_RBP-BIOGRID_TKT
Caption: proteins were identified, many of which were unknown to complex with LIS1 (Supplementary Data **4a**)  Supplementary Data 4

Genes (157): DNAI2, OPCML, PLEKHA4, CENPA, KPNA6, TRIP12, PHF8, ERG, CCDC85A, ILF3, GNL3, H1-1, TRADD, TERF2IP, RPL4, SHLD2, VCP, RFXANK, RP2, UBXN6, CPSF1, VIRMA, SMARCE1, CCNF, YY1, OCIAD2, STAG2, UBE2D4, IFI16, DCPS, UBE2D2, FBXW7, EED, AKR1A1, PSG11, ECT2, H2AJ, SIRT7, USP7, SIRT6, PRKRA, KRAS, ZRANB1, CIT, HSCB, DDRGK1, HNRNPCL2, H4C1, OBSL1, PARP1, DCTN3, UBE2L3, SPCS1, ANOS1, CDKN2A, APEX1, RPA1, TEAD2, RPL3, TOLLIP, NUPR1, UBC, CFTR, CBX3, USP32, XRCC6, TENT5A, RPA2, MRPS6, EIF3I, LMBR1L, PTF1A, CYTH4, RPL39, TRIM28, EXOSC9, SMAD9, UBE2L6, CUL2, SUZ12, VHL, TMSB4Y, CLSTN1, MEPCE, RPSA2, KCNE3, NAE1, POLR1D, EZH2, RNF123, DYRK1A, H2AC4, ATG16L1, MAP2K3, BRD4, WDR76, SENP3, OGT, CARNS1, CEP19, YWHAZ, ALYREF, TPX2, SLFN11, EEF1AKMT3, GGH, RPA3, H2BC3, HMGN5, CCT8L2, KPNA5, CHD4, MECP2, TAX1BP1, BCAT1, RPL7A, OR6T1, NMI, MDC1, CERS2, KPNA1, RPL6, SRPK2, NOAZFP, NUMA1, SOX6, MTNR1B, PLBD1, GSTM3, CCDC8, ABT1, RPL11, ESR1, KRR1, NR2C2, FBXO32, LRRC31, POLR1G, FGFBP1, MYC, SRSF1, UBE4B, BRD3, CDK9, H2BC21, USP11, RNF168, JPH3, H3C1, TP53, CAPN1, SNW1, LGI1, NPAS1, UBE2D1, KBTBD7, MTNR1A
Column: 41467_2023_38797_MOESM7_ESM.xlsx-4d_BioGRID_RBP-BIOGRID_TRIP12
Caption: proteins were identified, many of which were unknown to complex with LIS1 (Supplementary Data **4a**)  Supplementary Data 4

Genes (492): EEF1D, CFL1, RC3H2, CAND1, SF3B5, PAICS, RPL6, CLASRP, LOC102724594, PRKDC, VDAC1, PDAP1, OTUB2, SUMO2, PRNP, PGK1, HNRNPF, PPIB, FZR1, HNRNPU, WDR1, SLC25A5, ATIC, H2BC3, UBL5, CALR, NCBP1, PA2G4, MRPS9, PHF5A, PPIA, TCF23, EEF1A1, H2AC11, GBP1, YAF2, ESYT1, TKT, RPS24, SMARCAD1, GPATCH11, RPS3A, HNRNPH1, ST13, ILF2, ARHGAP36, GLUD1, ITFG1, U2SURP, CDC5L, PHB1, H4C1, NONO, ANXA1, SRSF11, ARPC1B, VIRMA, ELAVL1, SUGP1, RAC2, PCBP1, DDX39B, RHOA, PSME3, OGT, PSMA2, MVP, DDX42, SRSF6, NUMA1, PSMA5, MRPL15, EZR, RPL37A, ANLN, TRIM37, EFTUD2, KIF23, PTBP1, RIT1, GANAB, SRSF4, HERC2, HSPH1, HMGB2, SON, LMNA, HDGF, EP300, TCERG1, PRPF6, SYDE2, SRSF8, UFL1, PIN1, EVL, DYNC1H1, HK1, EIF5A, DDRGK1, RBM4, RBMY1J, LUC7L2, CDC42, DDX17, TLN1, SNW1, APBB1, HNRNPA3, HSPE1, EED, LUC7L, MAPRE1, USP14, NHERF1, RPL15, MYC, RALY, PLEKHA4, BRD3, HNRNPA2B1, GLIS2, SPTAN1, SNRPA, H2AC4, METTL3, SRPK2, NXF1, PRPF8, NAMPT, ZCCHC3, YWHAE, TRA2B, PSMA1, FUBP1, SF3B3, HNRNPD, TMPO, JMJD6, RCC2, PRDX1, PRPF3, CCT8, SYNCRIP, SAP18, HNRNPA0, PPIE, FLOT1, EPRS1, ACIN1, RBM39, CLK3, DGCR8, FLOT2, KPNB1, SNRNP40, PABPC1, LSP1, CHD8, PLRG1, SNRNP70, TRIM3, HINT1, THRAP3, HMBOX1, CUL7, SNRPD1, DVL2, ARHGDIA, GPATCH8, GMFG, SMAD3, CIT, STAC3, YBX1, S100A6, RPL10A, BRD7, MDH2, GDI2, TRA2A, LRRC59, KIFC1, TLE5, RBFOX2, HMGB1, IL7R, CUL5, PDIA6, CLIC1, XRCC6, CCT6A, SLC3A2, RBMX, SF3B2, STAT1, SHMT2, AGR2, ARIH2, TPI1, DHX9, UBR5, HSPD1, ZNF71, SFPQ, TALDO1, DPPA2, EEF2, EIF4A3, LRRFIP1, TERF2, FTSJ3, COPS5, IQGAP1, GRSF1, PPP1R8, PSME1, PDIA3, PSMA4, KHDRBS1, CCT2, HNRNPR, WT1, NEIL1, HNRNPAB, SIRT7, CHTOP, EIF4A1, HSPA5, RNF2, HCLS1, CMTR1, SRSF5, HNRNPC, KIF14, SUZ12, CHD3, PHB2, CDV3, CUL3, DARS1, HNRNPDL, NKAPD1, NOP56, SRSF9, RUSF1, P4HB, ZCCHC8, SCAF11, VCP, RANGAP1, NTRK1, NUCLEOLIN, S100A9, IK, PABPN1, HNRNPM, FBL, TAGLN2, CRBN, PCNA, COX7A2L, ATXN1, C1QBP, PRPF19, RPL18A, FBXW7, DDX23, RC3H1, WWP2, THOC6, OBSL1, EIF3A, RECQL4, STAU1, HSP90AA1, ZZZ3, PRDX2, MDM2, CHD4, GSK3A, SNRPA1, SRSF7, ZNF526, SF3B4, METTL14, SMG7, NUPR1, RRS1, CHERP, LAMB3, RPN1, AHNAK, CELF1, IMPDH2, SRSF1, GBP2, GOT2, ZNF835, CALCOCO2, YWHAZ, H2AJ, PUF60, QKI, SF1, ANP32A, MEX3B, KHSRP, HUWE1, SND1, CLTC, UPF1, KIF20A, KRAS, FABP5, RCHY1, DDX3X, PPIL1, HECTD1, RNPS1, LASP1, VDAC2, HLA-DMA, CERK, WDR5, BRD4, DUSP1, LGALS1, CANX, MKI67, INO80B, MTNAP1, LAP3, HSP90B1, AK2, BIRC3, RUVBL1, MSN, UBA1, TUBB, TRIM28, CAP1, DDX5, NPM1, WARS1, APOA1, SAFB, SART1, RPF2, MRRF, MTHFD1, ZC3H13, ECT2, RBM11, SRRM1, PNN, SRSF12, EGFR, CHIC2, ISG15, RRP7A, UBE2A, SRPK1, DDX21, CHCHD10, ARHGDIB, GPI, GIGYF2, SRSF2, PSMD2, RBMY1F, NFX1, DHX15, LARP1, SNRNP200, AAR2, BTF3, RBM5, SCAF1, HNRNPK, SF3A1, FHL1, VANGL1, CALM1, RBM28, KHDRBS3, RBM10, BCAS2, CUL4B, ZRANB2, DNAJC8, CPSF6, RPL18, SAP30BP, ANXA6, SRSF10, ALYREF, RAN, POLR2A, HSPA9, PKM, FAM107B, CASC3, NR2C2, PRPF4, RAB7A, RO60, SF3B1, ZNF57, DACH1, MATR3, EIF4H, MAP2K3, HNRNPL, STIP1, SF3B6, DAP3, PSPC1, MCM2, SERBP1, MKRN1, SNAI1, HNRNPA1, ESR1, TERF1, CUL1, SMAD5, CHMP4B, RBM22, U2AF2, POC1A, PABPC4, TOP1, CCAR1, POLDIP3, SAMHD1, PARK7, ZNF107, PSMB4, PSME2, DKC1, HDAC3, SSB, HSP90AB1, CIC, RACK1, BAG1, BARD1, LCP1, IFI16, THAP1, METTL17, ZC3H18, PRPF40A, MTX2, CORO1A, CHCHD1, PTPRC, SLIRP, PRC1, ANXA2, SARNP, TAF15, CNN2, NUSAP1, TARDBP, GNAI2, HSPA1A, ANXA5, ZYX, KHDC4, HSPA8, U2AF1, CDC37, NCOA5, NKTR, SMAD2, EZH2, CLK2, PHGDH, SH3RF2, BEND7, CAPZB, BCLAF1, LURAP1, SF3A2, TPR, ILF3, EWSR1, SRRM2, SRSF3, TUFM
Column: 41467_2023_38797_MOESM7_ESM.xlsx-4d_BioGRID_RBP-BIOGRID_U2AF2
Caption: proteins were identified, many of which were unknown to complex with LIS1 (Supplementary Data **4a**)  Supplementary Data 4

Genes (47): HSPA5, DDX5, HSPB1, PCBP1, DNAJC21, SNRPB, RBM39, DNAJC9, HSP90AA1, SFPQ, HNRNPA3, SYNCRIP, SNRPD1, DHX15, HSPA14, SNRPA, EFTUD2, SNRPA1, THRAP3, HNRNPA1, DNAJC8, SRSF3, HSP90AB1, NUCLEOLIN, HSP90B1, TKT, SNRPD2, TRIP12, SNRNP70, SNRNP200, DNAJB6, HSPA9, PRPF19, CDC5L, U2AF2, SF3B1, DNAJA2, DNAJC7, HNRNPU, HSPD1, SRRM2, DDX39B, SRSF1, HSPA4, HSPA8, HNRNPC, DDX17
Column: 41467_2023_38797_MOESM7_ESM.xlsx-4e_Overlap_significance-Unnamed_0
Caption: proteins were identified, many of which were unknown to complex with LIS1 (Supplementary Data **4a**)  Supplementary Data 4

Genes (155): CHAC1, EPCAM, CENPV, DPYSL5, TRIM25, FARP1, OTUD5, PPFIA4, CPT1A, ZBTB22, PLIN2, FOXO4, C1QTNF6, LSM14B, GNAZ, TRIM2, CAMK1, TENM4, EPOP, GRB7, ARHGAP27, DNAJB6, PYCARD, HTRA1, SLC7A5, CARMIL2, AGAP3, VIM, CTNNBIP1, RALGDS, SALL1, BSPRY, MCAM, TFAP2C, TSPAN4, MANEAL, RTN4RL1, BDH2, NCAM1, FLOT2, OAT, RAP1GAP2, ESYT2, FKBP8, CERCAM, PRKCD, SDCCAG8, PPP1R1A, RNF114, TESC, SLC35A2, TTC28, AJUBA, SP5, PTMS, PDZD4, SMPDL3B, YWHAE, HCCS, ATP1B1, CBR3, RGS12, TMEM63A, TPPP3, COX7A2, SYN1, RBM47, DPYSL3, SLC22A17, UTF1, HEG1, YPEL1, BACE1, SPINT1, SLC17A9, CABP1, NRP2, RPS10, DDAH2, PCIF1, RGMA, PPP1R14A, RTEL1, MMP2, GDPD5, EFS, PBX3, ATN1, MT-ND4, AGPAT3, GLIPR2, RCBTB2, IDH3A, NEFH, PLEKHG5, CHMP7, MAP6, ABHD2, MACROH2A2, RASGRP2, PRR14, FAM43A, SPATS2L, DPPA2, CAPG, FOXD3, THBS3, ZSCAN10, ACOT8, SCLY, PRXL2A, WASF1, DHRS3, UNC13D, IDH2, VAX2, TRIB3, MACROH2A1, SMOC1, PRKAR1B, MID1IP1, TUBA1A, WDR45, CD99L2, PALLD, PSTK, NAV1, CACFD1, CLDN7, LEFTY1, DIDO1, CHGA, GRIPAP1, ESPN, MPP1, UBALD1, CBX5, SLCO4A1, VAMP2, TLE6, CPXM1, SPOP, PLP2, PARP12, CRB3, ESRP1, FBXO10, CRTC3, CILP2, NR6A1, TJP3, ADGRL2, ID3, VSIG10, EFNB1
Column: 41467_2023_38797_MOESM6_ESM.xlsx-3c_Common_human_mouse_DE_genes-Human
Caption: (LIS1-int6*/*) in the homozygous form, that slightly reduced LIS1 levels (Fig. 1e, Supplementary Fig. **3a**)  Supplementary Data 3

Genes (69): ESRRA, GATA3, NANOG, ESRRG, PITX3, CTCFL, JUN, TFAP2C, MTF1, KLF12, FOS, SOX15, PITX1, BMAL1, CEBPZ, ZBTB7A, GATA4, POU2F3, GATA6, E2F1, SOX2, NPAS2, SP3, FOSB, JUNB, TFAP2D, CTCF, NR5A2, KLF6, POU5F1, ESRRB, JUND, HIC2, OTX2, TFAP2B, FOSL1, TFEB, ZBTB3, NRF1, TFAP2E, OTX1, NFYC, E2F4, FOXA1, TFAP2A, POU2F2, WT1, ZFX, CRX, E2F6, BHLHE40, ZBTB17, TFE3, DMBX1, ZBTB14, SP2, GLIS2, TAL1, NFYB, USF2, KLF3, GATA2, SP1, KLF15, MBD2, KLF1, NFYA, KLF7, TWIST2
Column: 41467_2023_38797_MOESM11_ESM.xlsx-8b_Footprinting_bindetect-name
Caption: LIS1 as an RBP55. The interaction of LIS1 with RNA mapped to amino acids 72-**8**  Supplementary Data 8

Paper: PMC10244377 (part 7 of 7)
